Paper: PMC13670193
Source: Rummagene, which extracts columns of genes from supplementary tables. Genes are given as human symbols even where the study used another organism, and not in the table's order.

Column: v1.xml-Table_4-Variants
Genes (13): AKR1C3 ARG1 C1QB CASP3 FAS HINT1 HINT3 KMO KYNU PSMA2 RPL31 RPS24 TXN
